Paper: PMC12439713
Gene lists read by software from the paper's tables and supplementary files (Rummagene). Names were converted to human gene symbols, whatever the organism studied; row order is not kept.

Column: copd-20-3187.nxml-Table_1-Phenotype
Genes (7): TMEM45A, SLC6A6, DTNA, SLC2A1, ARCN1, CDKN1C, ADM

Column: copd-20-3187.nxml-Table_2-Exposure
Genes (6): CDKN1C, TMEM45A, SLC2A1, DTNA, ADM, SLC6A6
